Gene lists read by software from the paper's tables and supplementary files (Rummagene). Names were converted to human gene symbols, whatever the organism studied; row order is not kept.

Genes (8): INHBE, CX3CL1, NLRP1, BEX5, KLHDC7B, CYBRD1, DIO2, SERPINA3
Column: molecules-30-03022.nxml-Table_3-Gene_Abbreviation

Genes (6): INHBE, ZIC2, BEX5, NLRP1, IFNLR1, KLHDC7B
Column: molecules-30-03022.nxml-Table_3-ENSEMBL_CODE

Genes (6): GAB3, MEIOB, REG4, LSP1, MT4, APLN
Column: molecules-30-03022.nxml-Table_4-Gene_Abbreviation

Genes (6): GAB3, MT4, MEIOB, REG4, APLNR, LSP1
Column: molecules-30-03022.nxml-Table_4-ENSEMBL_CODE

Paper: PMC12298593
